Paper: PMC6998746
Gene lists read by software from the paper's tables and supplementary files (Rummagene). Names were converted to human gene symbols, whatever the organism studied; row order is not kept.

Column: 3289023.f1.xlsx-Table_S2-Unnamed_2
Caption: Supplemental Table S1. Long-range PCR primers used in this study. Supplemental Table S2. CNV positive cases detected by aCGH supplemented NGS algorithm from 10,068 clinical cases. Supplemental Table S3. NGS CNV flagging algorithm performance evaluation on a larger data set (n = 10,068). Supplemental Table S4. Genetic testing eligibility based on the National Comprehensive Cancer Network (NCCN) guidelines and Pathogenic/likely pathogenic variants identified in the first 500 clinical specimens  Click here for additional data file
Genes (6): BRCA1, CHEK2, NF1, PALB2, PMS2, RAD51C

Column: 3289023.f1.xlsx-Table_S4-Unnamed_3
Genes (12): ATM, BARD1, BRCA1, BRCA2, CDH1, CHEK2, MLH1, MUTYH, PALB2, PMS2, RAD51C, RET
